Source: Rummagene, which extracts columns of genes from supplementary tables. Genes are given as human symbols even where the study used another organism, and not in the table's order.

Genes (13): UNC119B, PDILT, CPS1, HMGCR, SLC7A6, FBXL20, ETV5, CDK12, GCKR, PDXDC1, ACADS, SH2B3, RAB3GAP1
Column: main.nxml--Mapped_Gene
Caption: The confirmatory analyses (**Table 3**)  Confirmation of SNPs for BMI and educational attainment fulfilling the p-value treshold p < 9.69 × 10−5Educational Attainment - DiscoveryGCKRRAB3GAP1CPS1ETV5HMGCRSH2B3UNC119BACADSPDILTPDXDC1PDXDC1, NTAN1SLC7A6FBXL20CDK12

Genes (26): ELL, ACADS, HMGCR, SLC17A1, PDILT, SDCCAG8, RASIP1, NAT8, APOC1, ETV5, SLC16A10, CPS1, ALMS1, NADSYN1, APOE, SLC7A6, FBXL20, PDXDC1, TBC1D13, UNC119B, BCL3, NTAN1, GCKR, RAB3GAP1, CDK12, SH2B3
Column: mmc1.xlsx-Gene_information-Supplemental_Tab_3_Information_on_gene_functionsA
Caption: Multimedia component 1

Genes (147): CNPY3-GNMT, MCCC1, CYP4A11, SLC44A5, MMUT, MYO1E, SLC2A9, KNG1, SLC7A9, ELL, ACADM, PLTP, RERG, BHMT2, TRIM4, KCNQ1, SLC6A12, SKIL, PNPLA3, SYPL2, THEM4, PDILT, SLC6A13, HPS5, IVD, ABCG8, LACTB, ZPR1, WDR37, SYNE2, SLC16A9, PYROXD2, TBC1D13, SLCO1B1, NAT8, CYP2R1, SLC5A6, CASP9, SLC17A1, CPS1, NADSYN1, CPT1A, PHTF2, ETFDH, BCL3, ACADL, INO80, A1CF, PEX5L, RPE, F12, ABCB11, DACH1, SPRYD4, DNAJC16, LRP2, MTNR1B, APOE, ACSM2A, CBS, CDK12, AGXT2, PSMD9, RPS11, ACADS, MGAM, UNC119B, TFDP2, KBTBD2, ALMS1, CUBN, IDO2, RASIP1, ZKSCAN5, CETP, AFG2B, RAB3GAP1, ABCC4, COMT, SULT2A1, CYP2C9, ABO, GCKR, SLC7A5, SLC6A20, SH2B3, PDXDC1, TKT, ACE, SLC16A10, IDI2, PON1, SRD5A2, ZNF789, CNNM2, ZNF655, SUCLG2, ABCC1, NUBP2, REV3L, GTF2H1, PTPA, SDCCAG8, PPID, FBXL20, CYP4F2, ABCA1, ETV5, G6PC2, APOB, TMEM258, ARHGAP17, UGT3A1, PIP5K1B, ELOVL2, ANPEP, SLC7A6, MLXIPL, DAB2, SHROOM3, MAGOH, SLC13A5, LDLR, UMOD, HMGCR, NFATC1, NASP, R3HDM2, FADS1, GLS2, ARSA, SLC22A2, ADHFE1, ACSM2B, HPD, MANBA, LPL, SLC47A1, SIPA1L3, PRODH, FADS2, CCDC57, PHGDH, KLKB1, DMGDH, MYRF, DOCK7
Column: mmc1.xlsx-Associations_p_0_05-Unnamed_5
Caption: Multimedia component 1

Paper: PMC6001916
